Paper: PMC13292673
Source: Rummagene, which extracts columns of genes from supplementary tables. Genes are given as human symbols even where the study used another organism, and not in the table's order.

Column: mmc2.xlsx-Table_S6-Unnamed_12; mmc2.xlsx-Table_S6-Unnamed_12
Genes (124): PLXNC1, FOXG1, CFAP300, DLX6, FABP9, TMEM158, ILDR2, PAPPA, MLPH, NPVF, CCDC141, SP9, DNAH1, ANGPTL7, OXT, ARPP21, WNT9A, KCNT2, CCSAP, EMX1, EZR, RTN4RL2, CHRM5, PDE1A, NECTIN3, PRDM12, AVP, SIM1, CALCA, CIMAP1A, HOXB3, ADAM8, RGS12, SLC1A6, LBH, SLC8A2, HTR2C, TMEM121B, TAGAP, GDA, FILIP1L, PLA2G4E, UCN3, ATP2A3, DLGAP2, SETMAR, DLX1, CRLF1, SGSM1, ISLR2, EGR3, NR4A2, ELK4, HPCAL4, DACH2, MAOB, BRDT, HTR1D, RSPH3, CYP19A1, GPRIN1, TIPE3, POF1B, ADCY7, SLC24A4, F3, ARX, DPYD, STK31, NR4A3, SYNE1, LYG2, NEUROD6, DLX5, SIDT1, TBR1, ZNF831, CPLANE2, PLXNA4, NPY, TLL1, FAM81A, SIM2, TRH, SEPTIN12, TFAP2C, RASL11B, MOG, FEZF2, CPNE2, NTS, ANKFN1, LHX6, RASGEF1A, PROX1, GABRA5, BMP3, TRPC4, DOK7, TMEM74, CCBE1, LHX8, DGKG, PCDHB15, NR2F2, ADAMTS18, GRIN2B, RASGRF2, KCNG1, MAP3K20, CDH9, GUCA1C, TRAF5, NTSR1, HCRT, NEUROD2, CHST11, LZTS1, SP8, CLMN, PTK2B, PLXDC1, RPRML, DMRTA2

Column: mmc2.xlsx-Table_S7-Unnamed_12; mmc2.xlsx-Table_S7-Unnamed_12
Genes (606): NFIA, SMOC1, RHOBTB1, ADGRL1, KCNK18, VIM, DPP4, SLC5A7, NCAM2, HMCN1, CNIH3, VIP, WNT3A, KCNN3, TPBG, DGKG, DPP10, ZFHX4, CRHR1, IL11RA, COL26A1, FUT6, TAL1, NR5A2, BMP3, HSP90AB1, CYP26A1, DOCK10, A2M, HRH3, GPR22, PLCH1, EBF2, NEFL, NTS, BNC2, EZR, NHLH2, SULF2, CASP3, PEX11A, MAFA, ALDH1A2, F3, SLC18A2, NAALADL2, ZFHX3, IGSF3, DPEP2, FANCI, MSRB3, C1QL3, CACNA1F, ITGA2B, ANKFN1, KCNA1, C11orf87, NHS, HIVEP3, RASGRF1, DYNLT1, CHRM2, PDGFRL, ADAMTS8, TCF4, PLXDC2, TPPP, MCF2, POU4F1, ZFP92, LHFPL3, SYTL2, NEUROD2, BTBD6, PDZD2, STUM, TMEM51, FGF2, CLMN, SCUBE2, CAVIN4, CAMK2A, GPC5, BHLHE40, ARHGAP19, ALPL, HTR2C, RAI14, PDLIM4, BIRC7, SLCO1C1, IRS2, CNTN2, ERFL, AMIGO2, TRIM25, TOP1MT, FRAS1, SIDT1, CHRNA2, ASS1, CIMAP1A, SEPTIN12, HOMER1, TMTC1, PCSK9, RORB, SAMD12, NEUROD6, GAD1, ZBTB18, GAP43, GPLD1, AP1S2, RHPN1, TECRL, CITED4, ANKRD29, ANO3, USP53, EXPH5, NDST3, ISLR2, ARX, SHOX, PFKFB3, PLA2G4E, IL1RAPL2, BDH1, FOSL2, HIVEP2, SYT7, TFAP2E, NRTN, DHX35, KCTD16, CMSS1, GPR68, SNCA, HTR1A, DRAXIN, KRT14, PITX2, TIPE3, AGT, SORCS2, FAM184B, GLRA3, SLC6A17, SLC6A11, METRN, CRACDL, INHBB, COL22A1, CRTAC1, DRD5, FHL2, INPP4B, ST8SIA3, CCDC177, ADCY7, CACHD1, DACH2, DLG3, DIPK1C, MEF2A, KCNJ16, MASP1, TNC, RGS12, SMOC2, MYADML2, AFAP1, APELA, PPP3CB, TARP, RCAN2, CFAP251, EPS8, CACNA2D1, GCGR, MGAT4C, SLC2A9, PHF21B, PDE1A, CERKL, CCNJL, BOK, SCN4B, HMGCLL1, DGKZ, ADAP1, DLX6, ITPKA, MYCN, SEMA3F, GABRR3, BAG2, GFRA2, POU4F2, PTPMT1, ZDHHC23, NECAB3, GABRE, GART, CACNA1E, ARPC3, FGL2, SV2B, RPS6KA2, JCHAIN, NEU4, MMP27, ANO4, PDC, PLXDC1, MEX3B, HRH2, IL17RD, SYT6, TRIM9, PARD6A, SLIT3, AGPAT1, PPP4R4, POU4F3, IQCF5, SLC8A2, TAL2, ACTR3B, CORO6, VPREB3, FEZF2, RD3, WHRN, FMOD, FOXG1, AGRN, CPXM2, VSTM2A, GABRA4, CREB3L1, NEFH, CNKSR2, DDIAS, PEX11G, CCDC126, CACNG5, PCDH10, ZCCHC24, RAP2B, RAB3IP, AFAP1L2, SPTSSB, SLC17A6, COBL, ACVR2A, AKR1B10, CHAT, DNAJB5, GRIP2, STXBP4, CRIP1, PXYLP1, WNT9A, ZNF621, GAB3, RHPN2, XKRX, PTH2R, TMEM74, SYNJ2, GRIN3A, SLC32A1, FILIP1L, SYT15, DISP2, TFAP2B, DMBX1, SYNE1, SYNPO, SLC35D3, NOTUM, ARPP21, NHLH1, MRAP2, BTBD3, KLHL32, TLL1, CLU, LHX5, CORO1C, TUBA4A, RASSF7, TOR4A, GRIN2B, IHH, MEGF6, PBX3, BCL6, CLBA1, MYOM2, B3GNT2, EFNA2, CPNE2, NUAK1, PYGO1, VTN, CCSAP, STK31, NRGN, TBC1D16, GATA2, NAV2, R3HDM1, PMCH, NHSL2, SYT2, CHRNA5, BACE2, FREM2, GFAP, PDE1C, MEF2C, ARL4A, NKX2-2, MREG, AHNAK2, ISOC1, MYBPC3, PPL, C4orf54, CAMKK2, PAK5, EOMES, THSD7A, HPCAL4, GATA3, GUCA1C, ANXA4, CELF5, FRRS1L, SOX4, TBR1, MPP7, AKAP12, RASGEF1A, IRX1, SMARCE1, PAX6, RASL11B, GABRD, RUNX1T1, ART4, BRDT, QRFPR, TNR, LACTBL1, CALB1, FOXP2, PIWIL1, TNFAIP2, PTCHD4, EFNB2, GRM2, RSPO3, RNF157, TMEM8B, LGMN, GPM6B, SATB2, BACE1, NEFM, SOSTDC1, CCDC141, POF1B, GLRA1, FAM107A, PITPNC1, SOCS2, PAK1, PCDH20, PTK2B, ADARB2, FAM241A, GREB1L, SLC18A3, TMEM121B, FGFR3, WNT2B, IRX6, MAP3K20, MFAP5, SLC6A1, MC5R, RASSF8, MAGI3, PRSS12, BLK, CBLN2, HHIP, PALLD, DPYSL4, SHOX2, EPGN, HEBP2, VAMP1, EPHA8, DACT1, SP8, CABP7, EPCAM, TAGAP, ALK, RPRML, MPPED1, CALB2, TH, LHX6, HHIPL1, TCF12, TMEM114, LZTS1, SATB1, MYO15A, FAM110C, SERPINB5, MAP3K5, SOX11, KCNJ4, LEF1, CCN5, CAMTA1, MIPOL1, CHRNA7, PKNOX2, HHATL, KLHL7, MAB21L2, ABI2, TRAF5, IRAG2, CABP5, DSP, PRR7, RAB36, TMEM169, LHX8, DCBLD1, SOCS4, HES6, ADAMTS10, AVPR1A, GALNT15, HS3ST4, CASKIN2, ARC, CBLN3, EGR1, ADAMTS18, ADORA1, PPEF1, GPRIN2, EFNB1, RIPOR2, EPB41L3, SCEL, JUP, FAT3, NCALD, MMEL1, SNTG2, CSGALNACT1, SGSM1, KRT13, NPTXR, GDF10, CD109, PDE2A, ADGB, SLC1A6, ABCA4, FOXB1, PRLHR, SLC16A6, LMO7, PCP4, DOK4, OLIG2, CREB3L2, CISH, ETNK2, SSTR5, DUSP5, NMT2, TMPRSS11E, ADAM8, KCNT2, PRIMA1, TFAP2C, RASGEF1B, RSPH3, RBM38, SHISA3, LHCGR, AHCYL1, GRHL1, MDFIC, AQP9, TCF7L2, ZNF804B, GFRA1, CRYBG1, NUP42, PLXNA2, TRAIP, NR4A3, P2RY10, DBH, NECTIN3, HTR1D, SVEP1, RLN3, FGF13, HGF, SPTBN5, SETMAR, EVA1C, CYP27A1, CNTN6, UTRN, OIT3, SLC4A11, SKA1, ITPR1, HMMR, MYBPHL, CHST11, RPE65, CSRP1, NPY1R, TTC7A, SWAP70, PHYHD1, STK4, ILDR2, AGBL4, MRPL35, ENO2, NEURL1B, EVX1, SYNDIG1, STAT6, MOXD1, PLPP4, NPY, GABRG1, CADPS2, ANTXR2, CRY1, DLX5, GLYCTK, PDE11A, PRDM8, ADGRV1, KRAS, EFEMP1, ARHGAP26, PROKR1, IRX4, ANGPT1, KCNV1, GDA, SAMD10, VIPR1, ASIC4, NWD2, SPACA9, TMEM272, FOLR1, SNCG, KLHDC3, ELFN1, PTPRR, PCBP3, CNTN3, PCGF5, CDCA7, RASAL1, SLC9A2, PCDH7, SEMA3B, ANOS1, ASPA, EGR3, SHH, SPAG6, LGR6, HS3ST2, SYT13, RTN4RL2, LANCL2, PRKCH, MGP, CDKL2, CAMK1G
